Paper: PMC4046957
Source: Rummagene, which extracts columns of genes from supplementary tables. Genes are given as human symbols even where the study used another organism, and not in the table's order.

Column: pone.0097522.s007.docx-0-Gene
Caption: The association of the assessed variations with risk of liver cancer [103]–[106]. (DOCX)  Click here for additional data file
Genes (5): GSTM1, GSTT1, HLA-DRB1, TNF, XRCC1

Column: pone.0097522.s006.docx-0-Table_S3_Associations_with_colon_cancerGene
Caption: The association of the assessed variations with risk of colon cancer [92]–[102]. (DOCX)  Click here for additional data file
Genes (11): CCND1, CYP1A1, FTO, MMP1, MTHFR, MTR, PTGS2, TGFB1, TP53, XRCC1, XRCC3

Column: pone.0097522.s010.docx-0-Gene
Caption: in how alleles are associated with cancer risk have been identified (for examples, Table S2–**S7**)  The association of the assessed variations with risk of prostate cancer [117]–[121]. (DOCX)  Click here for additional data file
Genes (5): CYP17A1, FGFR4, SOD2, SRD5A2, XRCC1

Column: pone.0097522.s009.docx-0-Gene
Caption: The association of the assessed variations with risk of gastric cancer [111]–[116]. (DOCX)  Click here for additional data file
Genes (5): CYP1B1, ERCC2, MDM2, PTGS2, TP53
